Paper: PMC4072764
Gene lists read by software from the paper's tables and supplementary files (Rummagene). Names were converted to human gene symbols, whatever the organism studied; row order is not kept.

Column: pone.0101133.s010.xlsx---Symbol
Caption: susceptibility to multifactorial disorders – at least 260 diseases or disorders in total (see **Table S8**)  Human orthologues of the Drosophila blisterome components related to diseases and disorders. 295 and 172 unique records were extracted from the OMIM catalog (columns 2–5) and KEGG database (columns 6–8) respectively, which were compiled then with overlapping records standing opposite each other. Classification of the diseases were taken from KEGG and ICD-10, maladies without available classification were classified manually.(XLSX)  Click here for additional data file
Genes (190): SDHA, SPINK1, EXT2, PPP2R1B, TPM3, JAG1, RTTN, SAR1B, IGFBP7, HRAS, CDT1, MIB1, CTRC, ATP1A2, ITGA7, TUBB1, PIP5K1C, ATP1A3, ITGB4, ITGB3, POMP, LAMA2, SF3B4, KAT6B, ERBB3, TAF1, ITGA2B, WNT1, KCNJ5, SEC63, EHMT1, SUMO1, F10, ZNF41, ACVR1, MAP2K1, PTPN2, MMP3, LMO2, LAMA3, BMP2, MAML2, DLL3, WNT4, NOTCH2, LAMB2, ACVR2B, MYH8, TLL1, DAG1, WNT10B, CBX2, WNT10A, TF, TPM1, PTPN22, ANXA5, EXT1, TUBA1A, DHDDS, HSPG2, MYH6, TUBA8, RECQL4, RBM8A, MYH2, AP1S1, KALRN, MED12, SURF1, TGM1, ERBB2, SMAD1, KCNJ1, EGFR, WNT3, SEC23A, PLA2G7, KDR, SPINK5, CPS1, BMPR2, CREBBP, BMP1, MASP2, MED13L, KMT2A, NOTCH1, KCNJ2, ATP6AP2, GALNT3, TGFBR2, WNT5A, PEX13, CHM, TGM5, ASXL1, KRAS, KCNJ11, ARHGEF12, TGM6, WNT7A, MC1R, ITGB2, ERCC3, C1R, CCT5, SMAD2, C1S, TIMP3, POLG, TUBB2B, BMPR1B, BMP4, ITGA6, MASP1, TGFBR1, PTPN12, HNF4A, TSG101, ATN1, MYH7, LMAN1, ARFGEF2, TPR, ACACA, LEMD3, SMAD3, CNTNAP2, GFI1, ZNF81, AURKC, TUBB3, EZH2, MYH9, AXIN2, CTNNB1, NOTCH3, DNAJB6, TPM2, MMP20, XBP1, MYH11, SMC1A, JUP, SMAD9, FLT4, ITGA3, PTPRO, TRIM33, NRAS, BMPR1A, PTPN14, DKC1, AP1S2, EYA4, RPL10, OPA1, STX11, AURKA, SEC23B, F13A1, LAMB1, MMP13, ACVR1B, AGRN, MYOT, MYH14, MYH3, DST, STIM1, PAFAH1B1, AXIN1, DNAJB2, ACVRL1, EP300, TRIM24, LMO1, F9, PPP2R2B, MMP1, DHODH, MAP2K2, EYA1, SUMO4, RAC2, ATXN2, GNAS, SPECC1L, GALNT12

Column: pone.0101133.s011.xlsx---Musculoskeletal_apparatus_and_skin
Caption: according to the systems of organs where pathologies are manifested (Fig. 5 and see **Table S9**)  Distribution of human orthologues of the Drosophila blisterome components related to diseases and disorders among major systems of organs affected by specific maladies and associated with these genes. One gene can be related to more than one disease, consequently affecting more than one system of organs (see Fig. 5 in the main article).(XLSX)  Click here for additional data file
Genes (21): TPM2, ITGA7, STIM1, MED12, LAMA2, EXT1, MYH8, PIP5K1C, KCNJ2, DNAJB6, DAG1, KAT6B, DNAJB2, ERBB3, TPM3, MYH3, EXT2, HRAS, MYH2, MYH7, MYOT

Column: pone.0101133.s011.xlsx---Unnamed_2
Genes (29): HRAS, KAT6B, LEMD3, ACVR1, DLL3, RECQL4, RBM8A, BMP1, WNT7A, WNT10B, SF3B4, WNT5A, BMPR1B, CREBBP, MED12, CDT1, EP300, DHODH, NOTCH2, WNT3, WNT1, EXT2, MMP13, SMC1A, KRAS, EXT1, HSPG2, BMP2, GNAS

Column: pone.0101133.s011.xlsx---Unnamed_3
Genes (17): RECQL4, SPINK5, ITGA3, ITGB4, LAMA3, CTNNB1, WNT10A, EXT2, MC1R, ITGA6, AP1S1, TGM1, POMP, NRAS, EXT1, MMP1, TGM5

Column: pone.0101133.s011.xlsx---Unnamed_5
Genes (22): AGRN, KAT6B, CCT5, CHM, TAF1, MED12, TIMP3, KRAS, DST, EYA1, MYH14, ATP1A2, MYH9, ATP1A3, TUBB3, AP1S1, XBP1, OPA1, ATP6AP2, HRAS, DHDDS, POLG

Column: pone.0101133.s011.xlsx---Unnamed_7
Genes (9): GFI1, RAC2, STIM1, MASP2, C1S, STX11, NRAS, C1R, ITGB2

Column: pone.0101133.s011.xlsx---Cardiovascular_system
Genes (21): MYH6, KCNJ2, SDHA, JUP, NOTCH1, HRAS, MYH7, KALRN, KAT6B, F13A1, TLL1, JAG1, MMP3, MED13L, ITGB3, KRAS, NOTCH2, KCNJ5, TPM1, MIB1, EYA4

Column: pone.0101133.s011.xlsx---Unnamed_9
Genes (12): TGFBR2, FLT4, KDR, F9, IGFBP7, NOTCH3, ACVRL1, TGFBR1, SMAD3, CPS1, BMPR2, MYH11

Column: pone.0101133.s011.xlsx---Unnamed_10
Genes (12): SEC23B, F13A1, LMAN1, F9, ITGA2B, TF, TUBB1, ITGB3, RBM8A, MYH9, F10, ASXL1

Column: pone.0101133.s011.xlsx---Endocrine_system
Genes (7): NOTCH2, KCNJ11, ERBB3, HNF4A, PTPN22, SUMO4, PTPN2

Column: pone.0101133.s011.xlsx---Unnamed_19
Genes (7): KCNJ11, SDHA, GALNT3, POLG, SURF1, OPA1, PLA2G7

Column: pone.0101133.s011.xlsx---Genitourinary_system
Genes (8): PTPRO, MYH9, KRAS, HRAS, KCNJ5, LAMB2, ITGA3, KCNJ1

Column: pone.0101133.s011.xlsx---Unnamed_25
Genes (6): WNT4, CBX2, WNT5A, MED12, KAT6B, ANXA5

Column: pone.0101133.s011.xlsx---Digestive_system
Genes (5): MMP20, AXIN2, MYH8, WNT10A, KAT6B

Column: pone.0101133.s011.xlsx---Cancers
Genes (16): ACVR1B, NRAS, TGFBR2, ERBB2, AXIN1, AURKA, PTPN12, KRAS, CTNNB1, MAML2, HRAS, EP300, SMAD2, EGFR, AXIN2, GALNT12

Column: pone.0101133.s011.xlsx---Unnamed_32
Genes (7): CTNNB1, EGFR, MYH8, ERBB2, TSG101, KRAS, MMP1

Column: pone.0101133.s011.xlsx---Unnamed_33
Genes (10): TPM3, CTNNB1, KRAS, TRIM33, TPR, NRAS, HRAS, TRIM24, SDHA, MYH8

Column: pone.0101133.s011.xlsx---Unnamed_36
Genes (5): EGFR, KRAS, MYH8, HRAS, ERBB2

Column: pone.0101133.s011.xlsx---Unnamed_38
Genes (5): HRAS, NRAS, MC1R, KRAS, TGFBR1

Column: pone.0101133.s011.xlsx---Unnamed_39
Genes (7): KMT2A, NOTCH1, LMO1, ARHGEF12, LMO2, KRAS, NRAS

Column: pone.0101133.s011.xlsx---Other_congenital_disorders
Genes (32): TUBB2B, ACVR2B, PTPN14, ASXL1, EYA1, CNTNAP2, PAFAH1B1, EZH2, KRAS, TUBA1A, MED12, PLA2G7, DKC1, BMP4, MAP2K1, LAMB1, NRAS, NOTCH2, JAG1, SUMO1, SPECC1L, MAP2K2, AXIN1, HRAS, SEC23A, ARFGEF2, RECQL4, TUBA8, WNT3, RTTN, AURKC, MASP1

Column: pone.0101133.s011.xlsx---Unnamed_43
Genes (7): CTNNB1, CNTNAP2, EHMT1, RPL10, ZNF81, AP1S2, ZNF41

Column: pone.0101133.s008.xlsx---ensg_number
Caption: human orthologues; 41 Drosophila genes of this list did not reveal human counterparts (see **Table S6**)  Human orthologues found for the Drosophila blisterome components (Tables S2, S3, S5), with the information on the Drosophila gene CG number, gene name and symbol, as well as information on the resulting human orthologues. Relation to diseases/disorders (see Fig. 5 in the main article) and human network of orthologues (see Fig. 4 in the main article) is indicated in the second last and last columns, respectively. For description and explanation of the orthology extraction algorithm see section Materials and Methods in the main article.(XLSX)  Click here for additional data file
Genes (847): XRN2, CCT7, TNS1, SNRPD3, MYH11, MMP20, ZNF189, ZFP28, CUL5, DLL4, LIMS1, MRPL58, CCNA1, RBBP4, ZNF337, ZNF81, PRKACA, GALNT14, LAMB1, JADE3, TIMP3, LAMA3, LMO4, XAB2, KHDRBS3, ANXA11, EXOC8, CBX6, RSU1, DHODH, MED12L, GNAL, ZNF14, SEC23B, BMP7, ANXA5, TGFB1I1, TPM3, BMP2, ZNF571, VGLL3, ZNF703, TIMP4, PRKX, SURF1, NRBP1, HECW1, TGM3, ZNF808, ZNF221, GALNT8, DNAJC1, ZNF45, ZNF226, TOP2A, ZFP90, ZNF26, RPL31, WNT3, TNPO1, KAT6B, KDELR3, RPL10, SPEN, LMAN1L, SETDB2, NAA50, COPZ1, LSM3, STIM2, SRPRB, RTF1, PPP4C, ASXL2, ITGA6, CHML, CTRB1, PTPRA, TOMM20L, F10, GPR84, EYA3, EXTL1, NSA2, SMAD3, PXN, STX1A, ZNF567, SEC24B, MYH6, LAMA5, LAMB2, SMAD5, NUCLEOLIN, TAF1L, ZNF611, ZNF175, RAC2, TOP2B, ZNF676, DMAP1, GALNT1, TGM7, ZNF334, ERBB2, TLN2, TNS3, MYH1, C1R, SNRPA1, ZNF347, ZNF304, CBX2, ARF1, ZNF208, LAMB4, TOMM20, CELA2A, ZNF254, APBB1IP, SEC61G, GFI1B, NCAPD3, RACGAP1, SETDB1, XRN1, RHBDL1, KCNJ4, KDELR1, SSBP3, TUBB, TPM1, ROCK2, TF, CAPZA1, RANBP17, SPOPL, IGFBP7, LEMD2, NRBP2, SRF, SDHA, MIB2, GALNT5, SUMO4, KAT6A, MED13, CTNNA2, TGM6, MELTF, SPECC1, ZNF780B, MAML1, TNK1, GALNT4, MYH13, MYOT, ZNF41, GALNT2, TUBB2B, TUBA3E, SF3B6, POMP, TUBB6, PAFAH2, LRFN5, DVL3, PTPRE, ZNF227, LRFN4, CTNNA1, ZNF528, API5, GNL2, ZNF33B, SPINK4, TNK2, STX4, CNTNAP1, LMO1, TLN1, NKD1, ZFP62, CSE1L, ZNF184, MAPK1, ZNF23, BMPR2, GBF1, BMP1, RBBP7, NUP88, F9, TIMP2, RPS2, DDX39B, ACVR2A, ZNF782, ANXA10, RAB11B, TEKT5, PTP4A2, GALNT9, MSTO1, MMP10, XPO7, HNF4A, CAPZA2, PPP2R1B, EXOC3, KCNJ1, PLK2, KCNJ11, NMD3, PTPN18, KIFC3, JADE2, RING1, ZNF462, TXNL4A, TRIM66, MMP3, SUMO1, MYH2, RAPH1, E2F6, PSMD4, DUT, MMP25, PUF60, GALNT12, ERCC3, HIPK3, AURKB, RRM1, DVL2, RHOG, RAB11A, ANXA6, GALNT15, LMAN1, ZNF85, TNPO2, PEX13, LMO2, AP1S1, EXOC3L4, GALNT6, PPM1F, ANKHD1, CTNNB1, TEKT4, PSMB4, ERBB3, PTPN3, ARF3, WDR1, PPP1R12B, CDC16, MIB1, TUBA3C, ITGA2B, BMP8B, KALRN, EXOC6B, MMP11, PTPN14, ZNF573, PPP2R2B, CNTNAP3, ACACB, RHOQ, TUBAL3, NOTCH2, LAMA1, ISL2, PTPN22, SF3A1, INSC, PPA2, TUBB4A, MMP19, PPA1, PSMA4, TGM2, CNTNAP4, WNT7A, ITGA3, IPO8, TNS4, PTPRH, RYBP, MACF1, U2AF2, ZNF197, RANGAP1, ANXA13, TUBB1, PAFAH1B1, DNAJC22, TBC1D23, ACVR1B, MYH14, CPM, GORASP1, CCNL1, PPP1R12C, MYH15, KCNJ2, ACVR1C, BMP5, ZNF433, KLK15, ARHGEF11, ISL1, MMP24OS, SEC24C, PTPN21, EYA1, CCNL2, PPP1CB, NUP155, PTPN2, PKMYT1, ZNF33A, ZNF726, EXT1, STIM1, PTPRG, SMAD9, TPM2, GINS1, POC1B-GALNT4, ANXA7, NCAPG, CDT1, MMP27, E2F3, DKC1, PPM1G, LRFN2, DDX39A, CCT8L2, QKI, LTF, ZNF287, ZNF267, MED13L, WNT10A, PTK2, SH2B2, NUP98, BMP4, ZNF551, MASP1, TPR, LDB2, TLL1, CPS1, ITGAV, TNS2, ARHGEF12, PRKACG, CSPG4, DNAJB6, ATP4A, ANAPC5, EGFR, ITGB5, GALNT3, DST, GALNT18, HSP90AB1, GORASP2, SAR1A, TGFBR1, PTPRO, HPN, ARF5, ZNF780A, RAC3, ZNF133, ZNF560, STX11, WNT16, PTPDC1, MMP13, ANXA4, EXTL3, KCNJ12, TRIO, EXOC3L1, SEC23A, MYH10, ANXA9, SMC1A, SEC24A, ZNF420, ANXA3, CTRC, PSMD2, ZNF316, ZNF616, PCNA, TGM5, SRP68, CHD5, SMC2, DNAJB2, UBLCP1, ZNF506, GFI1, AXIN2, WNT7B, ITGA8, SPINK1, SEC24D, DLL1, LHX2, ZNF471, ZNF7, ZNF606, HIPK2, STX5, UCK1, KMT2A, MAP2K2, E2F1, BMPR1A, VPS26B, KAT5, PTP4A3, DNAJC17, GSPT2, ITGB6, RAC1, TOP1MT, MTMR3, AGRN, C1S, MBNL2, RBAK, JAG2, PTP4A1, LATS1, MMP17, PRC1, CDK2, RTTN, ZNF493, PARVG, SEC16B, ZNF429, TUBB4B, ANXA2, WNT5A, MMP16, SRP14, F13A1, BMP8A, WNT2, RALB, CCNA2, TUBA1B, HNF4G, SF3B3, CNOT1, ZNF470, TUBA4A, NCAPH, ANLN, ZNF12, MMP15, HSPG2, ZNF681, OPA1, SETMAR, TRIM33, MBNL1, WNT4, THOC1, KRAS, HRAS, PPP1CA, TOMM40L, JUP, PPP1R16A, RHOJ, KCNJ14, RERE, SAR1B, ITGA7, EP300, PAFAH1B3, ZNF749, NLK, ZNF540, CRNKL1, COPZ2, GALNT17, PPP2CA, STX2, CELA3A, CREBBP, TPM4, ZNF729, SKP1, PARVB, LRFN1, TEKT1, ZNF585A, CBX8, STRN4, LHX9, ATP6AP2, ZNF160, PPP2R1A, NKD2, MYH7, GALNTL6, ZNF630, ZNF135, PTK2B, STXBP5L, ZNF84, SLU7, XBP1, CCT5, SUPT5H, STRN3, FAT4, STXBP5, CDC27, PTPN9, MYH3, EHMT2, NR1H3, ZNF569, ERBB4, ATP1A1, LDB1, CHD3, ANXA1, SEC63, SF3A2, KDR, PPP2R2A, PPM1E, PPP2R2C, SPINK7, TRIM28, CCT6A, NRAS, LAMTOR3, RHBDL3, EOGT, NR1H2, EIF1AX, WNT10B, UBE2I, WNT2B, ZFP37, EXOC6, TUBA1C, ITGB1, PIP5K1A, MAP2K1, ZNF256, RACK1, GSPT1, NCAPD2, RNF2, MYH7B, ZNF699, AP1S2, ATP1A2, LATS2, ZNF16, CTRL, GALNT10, SPINK2, ARFGEF1, ILK, TNFAIP2, FLT1, ZNF605, IGFBPL1, ITGB4, CCDC12, HSP90B1, SPECC1L, TXNL4B, PPM1M, ZNF836, HIPK4, TGFBR2, PRKACB, STRN, RPL14, ATP1A4, PPEF2, BMP6, AURKA, ZNF418, RHBDL2, TIMP1, NELFE, PIP5K1C, SPINK14, EYA4, ZNF484, UNC79, PLK3, CCT8, TGM4, LMO3, MYH8, MAP2K5, BMPR1B, SNRPD2, ATP1A3, CWC15, KCNJ5, ZNF28, ARFGEF2, ZNF544, ZNF503, DCP1B, PRDM9, SRP9, EGFLAM, ZNF235, ACVRL1, EYA2, COG2, WNT1, CELA1, PAIP1, TUBA1A, KAT7, NOTCH4, DHDDS, TAF1, EZH2, MYH9, MASP2, CNTNAP5, ZNF607, SF3B4, ZNF182, JADE1, IPO7, PLA2G7, LIMS4, PPP2R2D, CHD4, LEMD3, ROCK1, PPP1R12A, WNT11, POLG, PPP1R10, NIP7, ZNF251, LAMA2, ZNF17, ACTMAP, TIMM22, DAG1, NR1H4, ZNF721, RALA, SSBP2, MAPK3, ZNF594, EHMT1, TMPRSS12, PRIM2, CELA2B, PPEF1, DLL3, AP1S3, CD2BP2, ZNF700, LIMS2, TLL2, ZNF132, CNTNAP2, TUBB2A, KAZALD1, SF3A3, TOMM40, ACTR10, DNAJB8, ZNF613, WNT6, ASXL1, ZNF43, ATXN2L, KHDRBS2, KCNJ9, AXIN1, ITGB8, UCKL1, RAB25, PPP1R16B, LRFN3, NOTCH1, EZH1, GALNTL5, GALNT7, PRR3, JAG1, ACVR2B, PSMD7, STX3, CPD, PTPN23, PTPN4, RUVBL1, ADAM10, PAFAH1B2, E2F2, SPINK5, PLK1, SPOP, VPS26A, MMP1, ARCN1, STX1B, DYNLL1, CHAF1B, ZNF624, SEC16A, YAF2, CDC42, CTNNA3, PIP5K1B, SMAD2, HMGCR, FLT4, TEKT3, MCRS1, MMP24, MBNL3, KCNJ6, TRIM24, GALNT16, CAD, PTPN12, CTRB2, KCNJ16, SASS6, SMAD1, EXT2, GNAS, CDK1, TSG101, SMC1B, SNF8, RPL10L, GALNT11, SH3GLB2, MMP8, ZNF91, HSP90AA1, HIPK1, ZNF30, TUBA3D, ZNF841, MAML2, SPINK9, KCNJ8, PPP6C, GALNT13, SUMO3, ASXL3, EIF1AY, MMP7, TOP1, POFUT1, ZNF283, ZNF761, MMP14, DDX41, ZNF300, PUM3, PPP2CB, STX18, WNT3A, CCT3, ARF4, MMP26, MAK16, NUDC, TUBA8, ZNF107, UEVLD, ZNF615, ATN1, ARHGEF1, CAPZA3, ZNF546, ITGA5, ERAS, MAML3, AURKC, CELA3B, CCT6B, CHM, ITGB2, ATXN2, RECQL4, UCK2, ATP12A, SRP54, PPP1CC, VGLL2, CCT4, SETD2, HECW2, ITGB7, CNTNAP3B, ZNF665, JAGN1, ACVR1, TGM1, ZNF568, KDELR2, TLNRD1, TRAPPC4, SSBP4, SUMO2, KHDRBS1, ZNF443, NOTCH3, CDC23, MED12, SH3GLB1, ZNF600, DNAJB7, PARVA, EXOC1, TNPO3, PAF1, KCNJ3, DVL1

Column: pone.0101133.s008.xlsx---Gene_Symbol
Genes (870): NOTCH1, PRKACA, TOMM20L, GALNT16, SUPT5H, ZNF197, CBX6, ERCC3, ITGA8, E2F1, XRN2, CCT4, DVL3, KCNJ14, ANXA5, TNPO2, RALA, CPS1, NCAPH, ATP4A, LMO1, NUP88, ZNF251, NLK, ARHGEF12, TGFBR2, ZNF133, PPP1R12A, HMGCR, NCAPD3, HSP90AA1, ZNF175, MYOT, F9, DCTN2, KDELR3, PSMD7, BMPR1B, EYA4, SEC23A, API5, ARFGEF1, RAB11A, UNC79, SETMAR, AGRN, MIB1, SUMO4, PLK1, ANXA8L1, ZNF235, NSA2, PPM1E, PPM1F, TSG101, EXTL3, PKMYT1, TUBB1, EHMT1, SASS6, MMP16, SLU7, KLK15, ARF1, SEC24A, GALNT10, AP1S2, TOMM20, CHML, RTF1, CCNA1, ITGB3, CCT5, SPECC1L, MMP8, ANKHD1-EIF4EBP3, IPO7, MMP19, POFUT1, ZNF471, CTRL, ZNF729, TEKT5, SEC24C, PIP5K1B, SMC1B, ZNF443, WNT16, ZNF506, TNS1, PRR3, TUBB6, EXTL1, WNT7B, RHBDL2, ZNF254, GNAL, ITGB4, GALNTL5, SUMO1, ERBB3, PPEF1, XAB2, ZNF594, NELFE, ZNF630, PSMD4, PPA1, CBX8, TUBB8, SEC24B, ITGA3, CNOT1, TUBA8, CDC16, PRKACG, MMP3, LEMD3, PTPN18, ZNF607, KCNJ16, TRIO, ZFP90, PLK2, ZNF462, TLN1, BMP6, TOP2B, GALNT3, AURKC, ZNF316, GALNT5, THOC1, DLL4, ZNF470, LAMB1, EOGT, AURKA, ATP12A, NR1H3, CDT1, RAB25, ZNF14, TGM1, NRBP2, ACTR10, SPINK5, BMP8A, PPM1G, RERE, KAZALD1, MMP28, BMPR1A, ZNF573, TGM4, GNAS, RACK1, PTPN21, TXNL4B, ZNF808, RAC3, TAF1L, CCNL2, NUP155, DCP1B, SH3GLB1, ZNF45, NKD1, PAIP1, DVL1, TOP1, E2F3, MYH9, TGM3, BMPR2, HECW2, STX3, GORASP1, TF, TIMP2, PPP2R1B, PEX13, CCDC12, ZNF544, EXOC3L4, LAMTOR3, DST, ANXA13, FAT4, GALNT9, STIM2, WNT1, MYH10, RAB11B, ITGAV, STXBP5L, PTPN14, TLN2, SETDB2, SSBP2, RACGAP1, MAPK1, PTPN4, ZNF33B, CCNL1, KHDRBS1, SEC16A, COG2, HSPG2, PARVA, ZNF433, ZNF30, PLK3, MAP2K2, PPM1M, ZNF611, ZNF605, CDK2, UCK1, LAMB4, ATXN2L, ITGB7, ANXA3, STX5, TPM3, QKI, ROCK2, ZNF613, UCKL1, CNTNAP1, PAFAH1B3, EYA2, PTPRO, AXIN1, PPA2, SRP14, TRIM33, PTP4A1, ZNF528, EXOC3, PRDM9, F13A1, CPM, MYH4, PLA2G7, PPP1R16A, DDX39B, DYNLL1, HSP90AB1, PPP1R12B, ANXA7, ZNF836, EXOC3L1, TUBA4A, WNT10B, NMD3, ZNF600, MTMR3, POLG, DHDDS, GALNT4, CWC25, WNT3A, PPP2CB, RHOJ, SMAD2, ACVR1, ZNF585A, SEC63, SPINK2, PCNA, MYH14, SPEN, ZNF658, SUMO3, ZNF337, LATS2, SNRPD3, U2AF2, EHMT2, SH2B2, CUL5, TGM6, CNTNAP2, PXN, CCT6A, PAFAH1B2, ANXA4, PPEF2, ZNF221, DNAJB7, ZNF184, CTNNB1, KCNJ11, RANBP17, TUBA3D, STX1B, POMP, EIF1AX, UBE2I, RRM1, EXOC8, ZNF551, HPN, PPP2R2B, CBX2, ANKRD17, MBNL1, LRFN5, KCNJ9, AP1S1, TOMM40L, TNPO1, EZH1, RTTN, BMP1, EP300, PRKACB, JADE2, GALNT12, TAF1, GALNT13, CHAF1B, LATS1, MIB2, ZNF287, ZNF615, KCNJ8, SF3B3, ITGA2B, TGFB1I1, ZNF420, IGFBPL1, CAD, ANKHD1, VPS26B, MMP15, ACVR2B, PPP1R16B, TPM1, PTPN22, ACACB, ZNF546, ASXL3, HNF4G, ZNF135, SH3GLB2, LAMA2, LIMS2, CCT6B, EXOC3L2, MMP10, TPM2, TIMP4, JADE3, ACVR1B, ATP6AP2, ZNF226, PTPN12, ARCN1, E2F6, CSPG4, ZNF571, DNAJC17, ATP1A4, CTRB1, TUBB2A, MMP14, RAPH1, VPS26A, CNTNAP4, PPP1CC, PUM3, SMC2, EXT1, F10, KIFC1, WNT2, MED12, CNTNAP3B, WNT11, ZNF841, LRFN2, LIMS3, MYH13, ARF4, SEC61G, KAT7, PPP2R2A, SAR1B, ZNF761, SPINK7, ARHGEF11, KCNJ3, ZNF503, CWC15, CDK1, GALNT8, SNF8, PPP6C, BMP7, ISL2, GALNT14, RSU1, TUBA3E, C1R, MMP20, PTK2B, MRPL58, TMPRSS12, ZNF182, SF3A3, RPL10L, GALNT17, EZH2, HIPK3, ZNF85, PIP5K1C, CAPZA2, RYBP, GNL2, SRP54, ZNF347, PAFAH1B1, RUVBL1, GSPT2, UEVLD, RECQL4, ANXA8, MMP1, APBB1IP, ZNF721, TGFBR1, MAML3, TNS2, ZNF208, PPP1R10, TEKT1, TUBA1A, CELA1, SPOPL, MAML1, MAPK3, STRN, PUF60, ZNF606, MAK16, TNK1, RPL10, MSTO1, EXOC6, SPINK14, PAFAH2, STX1A, NOTCH4, ZNF91, EYA1, CTRB2, SUMO2, CHD4, CDC27, SEC16B, MMP27, CSE1L, PPP2R2C, PTPRG, TLL2, ANXA1, DMAP1, ZNF616, LAMA5, MELTF, ZNF267, SMC1A, DDX39A, GFI1B, ACVR1C, SRP9, NIP7, PTP4A2, PPP1CB, CCT8L2, POC1B-GALNT4, ZNF43, DNAJB2, CCT3, ITGB8, KHDRBS2, CTNNA3, SEC24D, JAGN1, ASXL2, NRBP1, ZNF782, SSBP3, ZNF84, ERAS, ARF5, TUBB4B, PSMB4, MED13, EXT2, KAT5, DLL3, PAF1, SDHA, YAF2, PPP1CA, ITGA7, ERBB2, ZNF107, ZNF334, TIMM22, TUBB3, MASP2, TOMM40, RHBDL1, ITGB1, GALNT2, MYH3, MMP25, MED12L, NCAPG, RHOG, ZNF726, TEKT3, RPL14, RPL31, ZNF81, MMP17, CHD5, ZNF780B, LMO2, DYNLL2, AURKB, CAPZA1, ZFP28, CDC23, RHOQ, COPZ2, MYH8, GALNT15, XPO7, CELA3B, HSP90B1, ZNF560, TBC1D23, GALNTL6, AP1S3, GORASP2, TLNRD1, SNRPA1, LRFN4, ZNF304, ARFGEF2, STX11, ZNF568, KALRN, ARHGEF25, ZNF703, KCNJ5, SPINK1, MMP13, CAPZA3, PIP5K1A, LHX9, TIMP1, OPA1, EXOC1, SNRPD2, KHDRBS3, GINS1, JAG2, NR1H4, KAT6B, ATP1A2, NUCLEOLIN, SRPRB, WNT10A, ZNF540, LMAN1, CCT8, TOP1MT, SF3B4, LAMB2, DVL2, BMP2, ZNF41, HIPK4, LIMS1, CNTNAP5, JADE1, MED13L, ZFP62, CTNNA1, EYA3, LDB1, NUP98, LDB2, MYH7, MAP2K1, LMAN1L, SMAD3, SEC23B, MMP24, LSM3, C1S, RALB, STX2, WDR1, SF3B6, TUBA3C, SURF1, MACF1, EIF1AY, VGLL2, WNT7A, DHODH, LAMA1, WNT6, KCNJ1, ITGB6, TEKT4, TUBB2B, KCNJ4, RBM8A, EXOC6B, KMT2A, COPZ1, EGFR, PTPRH, SRF, DNAJC1, ACVR2A, CREBBP, MYH1, TRIM66, ANXA2, RAC2, STRN3, SETDB1, XBP1, FLT1, RANGAP1, NCAPD2, NAA50, HRAS, RING1, TUBB4A, ZNF780A, CELA2B, LRFN3, ZNF12, GPR84, MMP11, TLL1, ZNF23, VGLL3, MCRS1, PTPN3, SMAD9, TNK2, PRC1, MBNL2, RAC1, ARHGEF1, ZNF749, CRNKL1, UCK2, ISL1, MAML2, CDC42, MYH7B, SMAD1, LAMA3, BMP8B, KDR, KAT6A, ZNF283, ACACA, ITGB5, WNT4, ZFP37, PPP1R12C, KCNJ12, SSBP4, ANLN, RBBP7, WNT5A, E2F2, ASXL1, DAG1, NKD2, PARVG, JUP, SAR1A, SRP68, ZNF28, ITGA5, ZNF256, PSMA4, CPD, PPP4C, ZNF7, GALNT6, ZNF16, PSMD2, NRAS, SF3A1, DNAJB8, ITGA6, LMO4, SPECC1, TGM7, BMP4, TUBB, ZNF26, TNFAIP2, ATP1A3, CDK3, RHBDL3, TOP2A, GALNT18, KRAS, SF3A2, ADAM10, MMP7, STX18, ZNF160, CCNA2, ZNF567, CELA3A, PTPRE, KDELR2, TPM4, PTPN9, ZNF300, MYH6, ZNF493, TRAPPC4, GSPT1, HIPK2, ZNF665, TPR, PTK2, NUDC, ZNF229, TXNL4A, CHM, TGM5, CNTNAP3, TNS3, EIF6, ACTMAP, GALNT11, MMP26, PPP2CA, SKP1, ERBB4, CCT7, TIMP3, XRN1, TUBA1B, IGFBP7, MYH2, PPP2R2D, GALNT7, CTNNA2, LMO3, ANAPC5, ZNF699, MASP1, DNAJB6, TRIM28, ZNF624, WNT3, PTPRA, JAG1, SMAD5, SPINK4, ZNF132, LEMD2, ZNF676, CELA2A, TUBAL3, DKC1, GFI1, GALNT1, ZNF700, MYH11, PTPN23, TUBA1C, PPP2R1A, NR1H2, STXBP5, ACVRL1, ANXA9, HECW1, TGM2, KDELR1, SPOP, SETD2, CD2BP2, PRIM2, RNF2, KCNJ6, RBAK, ITGB2, BMP5, PTPDC1, WNT2B, PRKX, ZNF595, MAP2K5, CHD3, ARF3, ATP1A1, STIM1, LTF, STX4, TNPO3, LRFN1, SPINK9, INSC, ZNF189, ANXA6, CTRC, ZNF681, NOTCH2, ILK, UBLCP1, PARVB, DUT, ZNF429, HNF4A, ATN1, ATXN2, ZNF227, PTP4A3, ZNF33A, DNAJC22, ROCK1, ANXA10, PTPN2, KCNJ2, MBNL3, TPTE, STRN4, MC1R, NOTCH3, LHX2, RBBP4, TNS4, IPO8, DLL1, ZNF418, ZNF569, FLT4, ZNF484, HIPK1, RPS2, ZNF17, AXIN2, DDX41, GBF1, TRIM24, EGFLAM, ANXA11, KIFC3, MYH15
